Paper: PMC5797332
Gene lists read by software from the paper's tables and supplementary files (Rummagene). Names were converted to human gene symbols, whatever the organism studied; row order is not kept.

Column: medscimonit-24-539.nxml--Gene_name
Caption: 60°C on a real-time fluorescence quantitative instrument (Roche, USA). The primers are listed in **Table 1**  Primers for real-time polymerase chain reactionGAPDHACANSOX9OPGRANKLRUNX2TGF-β
Genes (6): TNFSF11 GAPDH RUNX2 SOX9 TNFRSF11B ACAN
